Paper: PMC4094598
Gene lists read by software from the paper's tables and supplementary files (Rummagene). Names were converted to human gene symbols, whatever the organism studied; row order is not kept.

Column: 1476-4598-13-159.pdf-4-Sample_at
Genes (6): ACKR2, CENPX, DIO2, DIO3, MAB21L3, UBA7
